Paper: PMC11499656
Gene lists read by software from the paper's tables and supplementary files (Rummagene). Names were converted to human gene symbols, whatever the organism studied; row order is not kept.

Column: 41598_2024_76367_MOESM1_ESM.docx-4-Target
Genes (6): CHRM2, GABRA1, GABRA5, GABRA6, HRH1, HSD17B10

Column: 41598_2024_76367_MOESM1_ESM.docx-5-Target
Genes (12): AKT1, ASNS, AVPR1A, CHRM1, DNAH8, F2, FLG, GNRHR, NFKB1, NNT, PPARG, SNCA
